Paper: PMC9043902
Gene lists read by software from the paper's tables and supplementary files (Rummagene). Names were converted to human gene symbols, whatever the organism studied; row order is not kept.

Column: Data_Sheet_1.docx-0-Gene
Caption: the individual RNA samples originally extracted by RNA-seq for reverse transcription-quantitative PCR (RT–qPCR). See **Supplementary Table 1**  Click here for additional data file
Genes (5): EEA1, LPL, CD14, TCHH, HSPA6
